Paper: PMC12607020
Source: Rummagene, which extracts columns of genes from supplementary tables. Genes are given as human symbols even where the study used another organism, and not in the table's order.

Column: mmc1.docx-3-Gene_ID_No
Genes (6): GAPDH IL10 IL1B IL4 IL6 TNF
